Gene lists read by software from the paper's tables and supplementary files (Rummagene). Names were converted to human gene symbols, whatever the organism studied; row order is not kept.

Genes (1163): DGKG GAB1 RUBCNL CLEC4E PMAIP1 NR6A1 NUMB FUT8 ATP2B1 SUPT3H FLVCR2 E2F5 CEBPB PLD1 PAWR SERINC5 LST1 SPI1 IL2RB CD68 DIAPH2 TNS3 CACNB4 FLT3 PPP1R9A SECTM1 PBX1 CLNK LGALS9 DTHD1 PKHD1L1 ABCA1 WDFY3 GPRIN3 TSPYL2 KLRD1 BASP1 SYTL2 CORO1C CSTB MITF WWOX IRF8 VSIR TET2 UBE2E2 DRAM1 HLA-DOB SLCO4C1 HSPA1A TMEM144 CST7 CD1D IFI44L CXCL2 GPBAR1 PF4 COL19A1 SBF2 ID2 TLR10 NAGA PLCB1 SNED1 CD200 IRS2 ADAM17 LRRK1 MPIG6B FAM13A SLC9A7 TNFSF10 TNFSF4 NEXN HIVEP3 PTGIR MX1 TMEM140 RHOQ LRRC25 CALHM6 RGS18 CHPT1 KLRC3 RRAS2 HLA-DRA ST3GAL6 MGLL TESC JARID2 STEAP4 RNF144B KLF4 ARSB CD7 PAX5 C19orf33 P2RY13 XRCC4 ACER3 CXCL16 FMNL2 JUN S100A4 PDE7B RAB31 CD40 IGF2BP3 HLA-DRB1 YWHAH ACSM3 ATP1B3 FTL TCF7 PRKAR2B ELL2 TAFA1 PLBD1 MPEG1 KSR1 DMXL2 SIRPB1 CCR6 ZNF608 TXN SPTLC2 CNR2 PARM1 CUEDC1 NFKBIA TBC1D8 ARHGAP42 PCSK5 ZEB1 TCL1A TENT5A TMEM158 AK9 ZMIZ1 TBXAS1 LACTB C1orf21 OSBPL1A KLF10 HS2ST1 DAAM1 DMTN FCRL2 CENPU SIRPB2 TOX EDA SCO2 ABCC3 TFDP2 NRG1 LGALS1 ZDHHC14 SLCO3A1 CXXC5 KLRK1 PYHIN1 CLEC7A LILRB2 GADD45G CAPG FCGRT AGTRAP DUSP6 IPMK EGFL7 CASP1 CLEC4A ATL1 SLAMF7 ARHGEF11 PROS1 AP3M2 THEMIS EAF2 SLC2A9 CCDC191 LILRB3 TNFRSF13C ST8SIA1 TPST1 NABP1 AUTS2 HPGD ANKRD28 WDFY4 FGGY CRTAP BACH1 TREM1 PLEKHG2 PYCARD MS4A6A HLA-DQA1 CD40LG ESAM LDLRAD4 TTC28 NRIP1 MICAL2 TFEC ACTB LYN NPC2 SLC16A6 OSBP2 TNFRSF10B LYL1 PLAGL1 S100A8 MX2 WARS1 ZNF710 CARMIL1 TFRC HBEGF TUBA1C MFAP3L LTBR GAS2L1 BMP2K COL4A3 NFIL3 RNF24 IGF2BP2 GNG7 USP6NL APOBEC3A KLRB1 LMNA DNAAF9 FCGR2B RIN2 EIF2AK3 MAML3 TNFAIP6 ALCAM CNKSR2 PPBP AHR LIN7A P2RX5 SLC43A2 IL7 LILRB1 STAT1 IL15 TWSG1 NCOA4 CDHR3 DYSF CIMAP1B SMIM5 RRP12 S100A9 ICAM1 FOSL1 FAM168A SEMA4A SH3BGRL2 TXK TOP6BL NAIP PRKCE ADAM19 OTUD1 YBX3 PLXNB2 TRAK1 BCL11A RASGEF1B INSIG1 CTSW ARRDC4 ARID5B RILPL2 CD93 S1PR3 BEX3 PDE3B TRIB1 ANXA2 ARHGAP24 DPF3 AGAP1 TMEM40 TSPO KCTD12 STAP1 HBA1 QKI PTPN12 CCDC170 CHMP1B SOX5 GRINA GASK1B PFKFB3 CDA CPNE8 HLA-DPA1 CNTNAP2 TNFAIP3 NAMPT PAM PTGS2 EIF4EBP1 NCF1 RAP1GAP2 LRP1 CD86 DENND1A CX3CR1 CCL4 PHLPP1 DSE PSAP FCRL5 IL13RA1 UGGT2 LILRA5 ZSWIM5 LINGO2 CTSZ SULT1A1 ADK SYT17 RIPK2 IER3 PLCL1 EEPD1 S100Z VIM GCNT2 TIMP1 TPM1 SGK1 CPQ CD19 ANK3 ATF3 KCNK6 DISC1 PRSS23 VAV3 SSR4 ARHGAP26 SLC22A15 PPP2R2B BMP6 MYL9 CSF2RB SYNGR2 LIMS1 ATG7 IER5 FAR2 MCL1 PLXDC2 NOTCH2 HDAC9 LARGE1 TEX9 RTN1 SLC16A10 RAB20 GNS CD72 BTK MSR1 CAMK2D DAPP1 PTCRA RRAS ARHGEF12 BMPR2 GRAMD1B SNCA PTK2 SPIB FCER1G ARRB1 JAZF1 TMEM176B XCL2 DUSP1 MPP1 FKBP11 KLF7 CCR2 PEA15 LYPD2 C19orf38 CMTM4 SPATA6 FER ASAH1 SEC14L1 GSTP1 COTL1 ANO10 TSHZ3 TXNDC11 ADAMTS6 CD82 SASH1 FOS H2AC13 GPHN ZNF385A SSBP2 ADGRE2 ASGR1 ADGRE3 NEGR1 FFAR2 PARVB MAP3K1 VMP1 MOB3B NCR3 PHACTR1 PLEKHO1 ANKRD55 GFI1B RCAN3 CCR1 CAMK1D LTB CLEC1B STXBP2 MNDA MACROD2 PYGL RNASE6 SEMA3C MS4A4E SLC14A1 SRGN ZBTB16 RETN CYRIA NHSL1 DIPK1A TANC2 YES1 NR4A2 INPP4B CSF2RA SLC35D4 PRAM1 CKAP4 IL1R2 GNAQ SERPINE1 TNFAIP2 CAMK1 TIAM1 G0S2 GLCCI1 FES GP1BB SCN3A PILRA DACH1 PRF1 RASGRP3 MCU HLA-DPB1 RNASE2 IFITM3 SGMS2 LDLR PIP5K1B MAN1A1 AP1S3 FTH1 EPHA4 GRK3 ALOX5 CA2 TSHZ2 C9orf72 TESK2 ASAP1 TXNDC5 RXRA CLDND1 RELT RNH1 H2AC6 CCL3L1 GNAZ CD79B LPAR1 CTSA PTAFR HNRNPLL RASSF2 FCRLA SLC8A1 DISP1 CPED1 MEFV PDE4B FAM110A RNF19B ADAM28 OSBPL10 PDGFC KCNE3 SLC7A7 AFF3 FNDC3B SNX10 BEST1 PRICKLE1 RALGPS2 PTGDR CD33 MLLT3 AP1S2 PDGFA TKT PDGFD JCHAIN CHKA CDKN1C SNX9 PPIB CD36 LRRN3 ITGA2B POU2F2 NR4A1 NCF2 SLC25A37 CMC1 SPRED1 ANPEP NFAM1 FCER1A RBM47 ABHD5 PLD4 PRDM1 PTGS1 PLPP5 PSD3 SYK ZSWIM6 DST S100A12 ADGRG5 ALDH1A1 NETO2 BACH2 FGFBP2 GAS7 DERL3 GZMA CTSH KCNQ5 MGST2 GCA RAB27B ANXA1 HVCN1 GLT1D1 CYP27A1 GRN GP1BA CDK6 CALML4 LILRA1 SMIM3 SESN3 FAM111B HLA-DRB5 IL1B BCL2A1 RBBP8 FCRL3 RNF157 MAP2K6 GBE1 CTBP2 PRELID1 CMTM8 CTSS LGALS2 ZFP36L1 PSTPIP2 LDLRAD3 IGSF6 SHTN1 PBX3 MAFB KDM1B HHEX SUMF1 KANK1 TIMP2 PHACTR2 RAB32 NCAM1 FGD4 MZB1 PKP4 FMN1 CREB5 CTSD LY96 RABGEF1 F13A1 ITSN1 DOK3 PAK1 GNLY STX11 GABARAP MAF SMOX IFNLR1 OSCAR TUBB6 ISG20 EVI5 LEF1 LRRK2 ANKRD33B ETV6 EBF1 KYNU JUNB NUP214 PTGDS GSTO1 SCMH1 PID1 CCDC88A FCRL1 SAT1 SLC44A1 MACROH2A1 ENTPD1 SIRPA CYBA MAP3K7CL MAP3K8 ADGRE5 CHST15 CDC14A GCH1 WDR49 RUSC2 CSF3R TBC1D12 LYAR CAVIN2 SAMD4A PPP1R14A CNTLN LMO2 GNB4 ARHGAP6 PCDH9 ADGRG1 SH2B3 CTNNB1 SESTD1 DOCK4 SLC49A4 JAKMIP2 CRISPLD2 ANTXR2 STK3 AKAP19 RAPGEF2 ACTG1 AIF1 CD9 NBEA ACVR2A ARHGEF40 ADAP2 OPHN1 PPIF OAS1 PPP1R15A GSN DENND2C LGALS3 TRPM4 UNC93B1 KIF13A DUSP16 BAZ2B SEC61B CTNNA1 TYMP ELOVL7 OLIG1 MAPKAPK3 RBP7 CXCL3 FCHSD2 SLC15A3 PLCG2 GPCPD1 B3GNT5 COL4A4 SERPINB1 UNC119 TYROBP DENND5A GAPT MEGF9 IL1R1 HSBP1 PTPN6 ASGR2 TNFRSF17 TENT5C IL32 CDK2AP1 PLA2G4A VASP RAB30 C12orf75 CD79A KMO MYO1D PRMT2IP IFITM2 GLUL MFSD1 BCL6 INKA1 LAT2 CDK14 TMEM170B SAMSN1 TALDO1 PELI1 MICAL3 PAPSS2 LMO4 OGFRL1 ARPC1B GLIPR1 CR1 PEAK1 LRMDA PTPRS BST1 ARHGAP32 TUBB DOCK5 FGD2 H3C10 ANXA5 TMEM176A FGR P2RY14 ID3 BACE2 LYZ CTNND1 FBN2 HLA-DQB1 TLR2 EPB41L2 UST SWAP70 STON2 SSPN STK33 FCRL6 ATP8B4 TNFSF13B PECAM1 EREG AK5 HERPUD1 TRABD2A RASGRF2 KLRG1 CCR7 CLU RGS2 SLC11A1 LGALSL H1-0 TLR4 ITPR1 HRH2 IRF7 CLEC12A BNC2 LILRA2 FGL2 MICU1 NRGN FBXO34 CSGALNACT1 TRPS1 CFD MAP3K20 GPD2 CYSLTR1 BANK1 MXD1 CCL5 MID1IP1 PALM2AKAP2 ZEB2 CTDSPL HLA-DMA PLEKHA5 CD69 CD14 LRP12 AHCYL2 CAMK4 PDLIM1 SLC24A4 EGR1 RUFY3 PIK3AP1 VCL LAP3 THEMIS2 SERPINA1 GRAP2 P2RX1 KLRC2 GZMB CDH23 C12orf42 MAML2 SCPEP1 MTSS1 SEL1L3 ZFP36 DENND5B GK NFE2 DAPK1 TAF4B TCF4 PGD VDR TP53INP1 CST3 COCH THBS1 CCSER1 KCNH8 SCIMP PPM1N PNOC CXCR5 SSR3 HMOX1 VEGFA TUBA8 S100A6 SCN1B SMCO4 SULF2 TPM4 FCER2 PPM1H RFX2 C5AR2 CPPED1 SPECC1 MYLK TNFRSF13B ARHGAP31 ANGPT1 IMMP2L PRKCA NFIA BLVRA AHNAK CUX1 MERTK TNFRSF1B IFI30 ETS2 CPNE5 CFP NCEH1 BICDL1 RUFY1 CPEB3 CDKN1A STRBP FOXO3 ST8SIA6 L3MBTL4 DNM3 EFHD2 EPB41L3 XBP1 CD302 ALDH3B1 NFKBID EPSTI1 GEN1 INSR MATK MYOF GMPR PPM1L S100A11 BLVRB HEMGN PLAC8 LTA4H TBX21 GNA15 NCALD CD37 UBE2D1 CEBPD ITGB1 BIRC3 C5AR1 NIPAL2 ICOS NR3C2 KHDRBS2 PDK4 IRAK3 BLK MYO1E EXT1 IL7R CERS6 CYB561A3 HIPK3 MARCKS FAM117B KLRF1 CHI3L2 H2BC11 IFNG ATP6V0B GZMK SH3RF1 NKG7 MS4A7 LILRB4 H2BC9 PLEKHG1 SOD2 ZNF703 EEIG2 NELL2 TRIM58 ACRBP MTMR11 ZNF438 TSPAN13 LAIR2 MEF2C PLSCR1 MOB1B TMTC2 LGALS12 KLHL14 KLHL5 NT5C3A FAAH2 MYOM1 CD300LF DHRS7B SKAP2 CD74 BID ARHGAP22 QPCT PTPRK BICD1 NCOR2 NLRP3 CCDC50 AIM2 MAP1A FPR1 EGR2 TUBA1B FCGR3A SNX18 NIBAN3 FRY FKBP5 EMILIN2 SPARC STAB1 HCAR3 TPD52 CCDC7 GUCY1A1 CD28 HK2 SRGAP2 IRF5 FCAR NEURL1 PDE4D VCAN CD8B IFNGR2 TAGLN2 RAB11FIP1 APBA2 COBLL1 FOSB PELI2 CLIC3 NIBAN1 MGAT5 CD160 AQP9 TMEM117 APP SPRED2 GLA IFIT2 RUNX2 CAMKMT CD300E GZMH ABCB1 KCNE1 TRIO CD300A FAXDC2 CCL3 CD300LB NINJ1 GUCY1B1 ALPK1 SPOPL LPCAT2 MCTP1 DPYD STX7 SORT1 BRI3 JAML IL3RA FGD6 JAM3 EGLN3 VPREB3 IKZF2 ABCB4 CSTA CD24 TEC EML6 PTPRM TTC38 TRAT1 IL1RAP CD83 RAD51B ENKUR CLIP2 GRAMD1C JDP2 HAVCR2 RCOR1 GAB2 GBP5 PADI4 TNFSF13 TCF7L2 ZFHX3 IER2 PLEK MS4A1 HLCS GAPDH NCR1 FKBP1A IL1RN HES4 FRMD4B FCGR2A ZNF804A ODC1 NLRP12 PDZD2 PRKN SPON2 PTPRJ CPM SETBP1 TTYH3 CYBRD1 TIPARP TBC1D9 MT2A SIPA1L1 MEIS1 CXCL8 ARL4A CASK CALCRL PPT1 BCL2 WDFY2 EPS8 TSPAN5 OAS3 CLEC4D ABLIM1 PKIG SCLT1 IFIT3 SLC31A2 CLMN USP32 TIGIT MAL HIP1 SLC2A6 HNMT RORA TMEM156 ST6GALNAC3 CACNA2D3 S1PR5 FNBP1L FNIP2 DAB2 FRMD3 ACSL1 LAMC1 RGCC CD8A SVIL SIPA1L3 CREG1 HOPX JAK2 CLIC4 OAZ1 AOAH C1orf162 GADD45A BMPR1A
Column: JCMM-29-e70713-s008.xlsx-Sheet1-Table_S5_Differentially_expressed_marker_genes_between_PD_pSS_and_HC_in_subclusters_of_T_NK_myeloid_and_B_cells

Paper: PMC12283242
